Source: Rummagene, which extracts columns of genes from supplementary tables. Genes are given as human symbols even where the study used another organism, and not in the table's order.

Genes (5): PPIAL4A P3H2 NDRG2 PIGX RDH14
Column: NIHMS1607577-supplement-2.xlsx-Supplementary_Table_5c_HIV-_Amp-Unnamed_112
Caption: Kampala. Of these, 118 comprised our discovery cohort and 89 comprised our extension cohort (**Supplementary Tables 1**)

Genes (5): LSG1 HOMEZ P3H2 GPHRA LDAH
Column: NIHMS1607577-supplement-2.xlsx-Supplementary_Table_5c_HIV-_Amp-Unnamed_114
Caption: Kampala. Of these, 118 comprised our discovery cohort and 89 comprised our extension cohort (**Supplementary Tables 1**)

Genes (5): PARL CHD8 ABCF3 RBKS PPIAL4C
Column: NIHMS1607577-supplement-2.xlsx-Supplementary_Table_5c_HIV-_Amp-Unnamed_115
Caption: Kampala. Of these, 118 comprised our discovery cohort and 89 comprised our extension cohort (**Supplementary Tables 1**)

Genes (5): LSG1 MFN1 HS1BP3 H3C13 CCNB1IP1
Column: NIHMS1607577-supplement-2.xlsx-Supplementary_Table_5c_HIV-_Amp-Unnamed_116
Caption: Kampala. Of these, 118 comprised our discovery cohort and 89 comprised our extension cohort (**Supplementary Tables 1**)

Genes (5): YEATS2 SNX6 PARL RUMY2 FNDC4
Column: NIHMS1607577-supplement-2.xlsx-Supplementary_Table_5c_HIV-_Amp-Unnamed_117
Caption: Kampala. Of these, 118 comprised our discovery cohort and 89 comprised our extension cohort (**Supplementary Tables 1**)

Genes (5): COLEC11 C14orf93 MYNN MFN1 H2AC19
Column: NIHMS1607577-supplement-2.xlsx-Supplementary_Table_5c_HIV-_Amp-Unnamed_118
Caption: Kampala. Of these, 118 comprised our discovery cohort and 89 comprised our extension cohort (**Supplementary Tables 1**)

Genes (5): CENPO ABHD4 RUMY4 YEATS2 EIF5A2
Column: NIHMS1607577-supplement-2.xlsx-Supplementary_Table_5c_HIV-_Amp-Unnamed_119
Caption: Kampala. Of these, 118 comprised our discovery cohort and 89 comprised our extension cohort (**Supplementary Tables 1**)

Genes (5): NBPF11 MCCC1 CDH24 SMC6 MRPL47
Column: NIHMS1607577-supplement-2.xlsx-Supplementary_Table_5c_HIV-_Amp-Unnamed_122
Caption: Kampala. Of these, 118 comprised our discovery cohort and 89 comprised our extension cohort (**Supplementary Tables 1**)

Genes (5): PLAAT1 METTL17 GPHRB CLIP4 NCEH1
Column: NIHMS1607577-supplement-2.xlsx-Supplementary_Table_5c_HIV-_Amp-Unnamed_123
Caption: Kampala. Of these, 118 comprised our discovery cohort and 89 comprised our extension cohort (**Supplementary Tables 1**)

Genes (5): SLC7A14 IL25 NBPF15 MRPL47 NOL10
Column: NIHMS1607577-supplement-2.xlsx-Supplementary_Table_5c_HIV-_Amp-Unnamed_124
Caption: Kampala. Of these, 118 comprised our discovery cohort and 89 comprised our extension cohort (**Supplementary Tables 1**)

Genes (5): CYRIA GNB4 PPIAL4F SLC7A14 OR4K5
Column: NIHMS1607577-supplement-2.xlsx-Supplementary_Table_5c_HIV-_Amp-Unnamed_126
Caption: Kampala. Of these, 118 comprised our discovery cohort and 89 comprised our extension cohort (**Supplementary Tables 1**)

Genes (5): SPATA31H1 GNB4 OR4K1 PPIAL4E MAGEF1
Column: NIHMS1607577-supplement-2.xlsx-Supplementary_Table_5c_HIV-_Amp-Unnamed_128
Caption: Kampala. Of these, 118 comprised our discovery cohort and 89 comprised our extension cohort (**Supplementary Tables 1**)

Genes (5): ATP13A3 DCAF11 SELENOI NBPF10 ZMAT3
Column: NIHMS1607577-supplement-2.xlsx-Supplementary_Table_5c_HIV-_Amp-Unnamed_131
Caption: Kampala. Of these, 118 comprised our discovery cohort and 89 comprised our extension cohort (**Supplementary Tables 1**)

Genes (7): ALOX5AP SLC25A4 ADORA3 NARF SERPINA3 ST3GAL4 PARP4
Column: NIHMS1607577-supplement-2.xlsx-Supplementary_Table_5d_HIV-_Del-Unnamed_12
Caption: Kampala. Of these, 118 comprised our discovery cohort and 89 comprised our extension cohort (**Supplementary Tables 1**)

Genes (6): ALX3 SRPRA ALOX5AP AKT1 WDR45B ATP12A
Column: NIHMS1607577-supplement-2.xlsx-Supplementary_Table_5d_HIV-_Del-Unnamed_13
Caption: Kampala. Of these, 118 comprised our discovery cohort and 89 comprised our extension cohort (**Supplementary Tables 1**)

Genes (9): ST14 CASP3 FN3K ATP7B BDKRB1 POTED LIPI AMPD1 ATP12A
Column: NIHMS1607577-supplement-2.xlsx-Supplementary_Table_5d_HIV-_Del-Unnamed_14
Caption: Kampala. Of these, 118 comprised our discovery cohort and 89 comprised our extension cohort (**Supplementary Tables 1**)

Genes (9): POTED ATP7B LRBA BARX2 BRCA2 BDKRB2 AAMP AMPD2 CYBC1
Column: NIHMS1607577-supplement-2.xlsx-Supplementary_Table_5d_HIV-_Del-Unnamed_15
Caption: Kampala. Of these, 118 comprised our discovery cohort and 89 comprised our extension cohort (**Supplementary Tables 1**)

Genes (8): CDK8 RHOC CALM1 CLCN3 ARHGAP32 AGXT BRCA2 FN3KRP
Column: NIHMS1607577-supplement-2.xlsx-Supplementary_Table_5d_HIV-_Del-Unnamed_16
Caption: Kampala. Of these, 118 comprised our discovery cohort and 89 comprised our extension cohort (**Supplementary Tables 1**)

Genes (8): KLF5 OGFOD3 CPE CDX2 SERPINA6 ALPI ADAMTS8 ARNT
Column: NIHMS1607577-supplement-2.xlsx-Supplementary_Table_5d_HIV-_Del-Unnamed_17
Caption: Kampala. Of these, 118 comprised our discovery cohort and 89 comprised our extension cohort (**Supplementary Tables 1**)

Genes (7): IGSF9B ATP1A1 CTSO RCBTB2 FOXN3 ALPP ZNF750
Column: NIHMS1607577-supplement-2.xlsx-Supplementary_Table_5d_HIV-_Del-Unnamed_18
Caption: Kampala. Of these, 118 comprised our discovery cohort and 89 comprised our extension cohort (**Supplementary Tables 1**)

Genes (9): DCTD ACAA1 QTGAL ALPG CHGA NCAPD3 CPB2 ATP5PB CDK8
Column: NIHMS1607577-supplement-2.xlsx-Supplementary_Table_5d_HIV-_Del-Unnamed_19
Caption: Kampala. Of these, 118 comprised our discovery cohort and 89 comprised our extension cohort (**Supplementary Tables 1**)

Genes (9): EDNRA CDX2 CKB ELF1 CCDC57 ACAD8 ACVR2B KIF1A BCL9
Column: NIHMS1607577-supplement-2.xlsx-Supplementary_Table_5d_HIV-_Del-Unnamed_20
Caption: Kampala. Of these, 118 comprised our discovery cohort and 89 comprised our extension cohort (**Supplementary Tables 1**)

Genes (9): ESD BCS1L ETFDH HEXD B3GAT1 CAPZA1 AMT RCBTB2 CRIP1
Column: NIHMS1607577-supplement-2.xlsx-Supplementary_Table_5d_HIV-_Del-Unnamed_21
Caption: Kampala. Of these, 118 comprised our discovery cohort and 89 comprised our extension cohort (**Supplementary Tables 1**)

Genes (9): METRNL DCPS FGF9 CLN5 APEH CRIP2 F11 BOK CASQ2
Column: NIHMS1607577-supplement-2.xlsx-Supplementary_Table_5d_HIV-_Del-Unnamed_22
Caption: Kampala. Of these, 118 comprised our discovery cohort and 89 comprised our extension cohort (**Supplementary Tables 1**)

Genes (8): DIO3 CHRND FOXO1 ZBTB44 RHOA ACSL1 CPB2 CD2
Column: NIHMS1607577-supplement-2.xlsx-Supplementary_Table_5d_HIV-_Del-Unnamed_23
Caption: Kampala. Of these, 118 comprised our discovery cohort and 89 comprised our extension cohort (**Supplementary Tables 1**)

Genes (9): TEX19 FLT1 CHRNG CD53 FAT1 DYNC1H1 BTD THYN1 DACH1
Column: NIHMS1607577-supplement-2.xlsx-Supplementary_Table_5d_HIV-_Del-Unnamed_24
Caption: Kampala. Of these, 118 comprised our discovery cohort and 89 comprised our extension cohort (**Supplementary Tables 1**)

Genes (8): COL4A3 DDX25 FLT3 EIF5 SLC25A20 EDNRB FGA CD58
Column: NIHMS1607577-supplement-2.xlsx-Supplementary_Table_5d_HIV-_Del-Unnamed_25
Caption: Kampala. Of these, 118 comprised our discovery cohort and 89 comprised our extension cohort (**Supplementary Tables 1**)

Genes (7): GJA3 CHI3L2 ELF1 CAMP NTM FGB COL4A4
Column: NIHMS1607577-supplement-2.xlsx-Supplementary_Table_5d_HIV-_Del-Unnamed_26
Caption: Kampala. Of these, 118 comprised our discovery cohort and 89 comprised our extension cohort (**Supplementary Tables 1**)

Genes (8): CDON CSF1 EML1 CCK ESD FGG COL6A3 GJB2
Column: NIHMS1607577-supplement-2.xlsx-Supplementary_Table_5d_HIV-_Del-Unnamed_27
Caption: Kampala. Of these, 118 comprised our discovery cohort and 89 comprised our extension cohort (**Supplementary Tables 1**)

Genes (8): GALC GPR12 FRG1 CTSK FGF9 CRYBA2 FOXRED1 ENTPD3
Column: NIHMS1607577-supplement-2.xlsx-Supplementary_Table_5d_HIV-_Del-Unnamed_28
Caption: Kampala. Of these, 118 comprised our discovery cohort and 89 comprised our extension cohort (**Supplementary Tables 1**)

Genes (8): GAB1 CYP27A1 GTF2A1 CTSS CDC25A PRDM10 FOXO1 MLNR
Column: NIHMS1607577-supplement-2.xlsx-Supplementary_Table_5d_HIV-_Del-Unnamed_29
Caption: Kampala. Of these, 118 comprised our discovery cohort and 89 comprised our extension cohort (**Supplementary Tables 1**)

Genes (8): BRF1 FLT1 GTF2F2 TP53AIP1 DES ECM1 CCR1 GK3
Column: NIHMS1607577-supplement-2.xlsx-Supplementary_Table_5d_HIV-_Del-Unnamed_30
Caption: Kampala. Of these, 118 comprised our discovery cohort and 89 comprised our extension cohort (**Supplementary Tables 1**)

Genes (8): DTYMK GLRB CELSR2 HSP90AA1 FLT3 CCR3 GTF3A SIRAL1
Column: NIHMS1607577-supplement-2.xlsx-Supplementary_Table_5d_HIV-_Del-Unnamed_31
Caption: Kampala. Of these, 118 comprised our discovery cohort and 89 comprised our extension cohort (**Supplementary Tables 1**)

Genes (7): GJA3 EPHA4 ENSA PUS3 GPM6A CCR4 IFI27
Column: NIHMS1607577-supplement-2.xlsx-Supplementary_Table_5d_HIV-_Del-Unnamed_32
Caption: Kampala. Of these, 118 comprised our discovery cohort and 89 comprised our extension cohort (**Supplementary Tables 1**)

Genes (8): ITPK1 JAM3 CCR5 FCGR1A HMGB1 GRIA2 GJB2 ACSL3
Column: NIHMS1607577-supplement-2.xlsx-Supplementary_Table_5d_HIV-_Del-Unnamed_33
Caption: Kampala. Of these, 118 comprised our discovery cohort and 89 comprised our extension cohort (**Supplementary Tables 1**)

Genes (7): GBX2 CCR8 HTR2A GPR12 JAG2 KIRREL3 GUCY1A1
Column: NIHMS1607577-supplement-2.xlsx-Supplementary_Table_5d_HIV-_Del-Unnamed_34
Caption: Kampala. Of these, 118 comprised our discovery cohort and 89 comprised our extension cohort (**Supplementary Tables 1**)

Genes (7): MLNR FMO5 GUCY1B1 PDX1 KLC1 RPUSD4 GPC1
Column: NIHMS1607577-supplement-2.xlsx-Supplementary_Table_5d_HIV-_Del-Unnamed_35
Caption: Kampala. Of these, 118 comprised our discovery cohort and 89 comprised our extension cohort (**Supplementary Tables 1**)

Genes (8): COL7A1 GJA5 MARK3 GPR35 KPNA3 GLB1L2 GTF2F2 GYPA
Column: NIHMS1607577-supplement-2.xlsx-Supplementary_Table_5d_HIV-_Del-Unnamed_36
Caption: Kampala. Of these, 118 comprised our discovery cohort and 89 comprised our extension cohort (**Supplementary Tables 1**)

Genes (8): VPS26B ATXN3 HDLBP GYPB LCP1 GJA8 GTF3A CTNNB1
Column: NIHMS1607577-supplement-2.xlsx-Supplementary_Table_5d_HIV-_Del-Unnamed_37
Caption: Kampala. Of these, 118 comprised our discovery cohort and 89 comprised our extension cohort (**Supplementary Tables 1**)

Genes (7): GYPE CX3CR1 GLB1L3 MAB21L1 GNAI3 AGFG1 NDUFB1
Column: NIHMS1607577-supplement-2.xlsx-Supplementary_Table_5d_HIV-_Del-Unnamed_38
Caption: Kampala. Of these, 118 comprised our discovery cohort and 89 comprised our extension cohort (**Supplementary Tables 1**)

Genes (8): GNAT2 HMGB2 CYP8B1 HMGB1 SMAD9 SERPINA5 TIRAP DNAJB2
Column: NIHMS1607577-supplement-2.xlsx-Supplementary_Table_5d_HIV-_Del-Unnamed_39
Caption: Kampala. Of these, 118 comprised our discovery cohort and 89 comprised our extension cohort (**Supplementary Tables 1**)

Genes (8): MIPEP HTR2B DAG1 GSTM1 HPGD TMEM45B SERPINA1 HTR2A
Column: NIHMS1607577-supplement-2.xlsx-Supplementary_Table_5d_HIV-_Del-Unnamed_40
Caption: Kampala. Of these, 118 comprised our discovery cohort and 89 comprised our extension cohort (**Supplementary Tables 1**)

Genes (7): PDX1 GSTM2 SERPINA4 DAZL SP110 NEK3 ADAMTS15
Column: NIHMS1607577-supplement-2.xlsx-Supplementary_Table_5d_HIV-_Del-Unnamed_41
Caption: Kampala. Of these, 118 comprised our discovery cohort and 89 comprised our extension cohort (**Supplementary Tables 1**)

Genes (7): ING2 IHH PPP2R5C CELSR3 PABPC3 GSTM3 KPNA3
Column: NIHMS1607577-supplement-2.xlsx-Supplementary_Table_5d_HIV-_Del-Unnamed_42
Caption: Kampala. Of these, 118 comprised our discovery cohort and 89 comprised our extension cohort (**Supplementary Tables 1**)

Genes (8): GSTM4 SPATA19 LCP1 LGMN FBLN2 PCDH8 CXCR1 IRF2
Column: NIHMS1607577-supplement-2.xlsx-Supplementary_Table_5d_HIV-_Del-Unnamed_43
Caption: Kampala. Of these, 118 comprised our discovery cohort and 89 comprised our extension cohort (**Supplementary Tables 1**)

Genes (7): GLB1 UBL3 PSMC1 LMO7 GSTM5 KLKB1 CXCR2
Column: NIHMS1607577-supplement-2.xlsx-Supplementary_Table_5d_HIV-_Del-Unnamed_44
Caption: Kampala. Of these, 118 comprised our discovery cohort and 89 comprised our extension cohort (**Supplementary Tables 1**)

Genes (6): MOK HMGCS2 RB1 GNAI2 SMAD1 MAB21L1
Column: NIHMS1607577-supplement-2.xlsx-Supplementary_Table_5d_HIV-_Del-Unnamed_45
Caption: Kampala. Of these, 118 comprised our discovery cohort and 89 comprised our extension cohort (**Supplementary Tables 1**)

Genes (7): SMAD9 RFC3 HSD3B1 NR3C2 INHA SEL1L GNAT1
Column: NIHMS1607577-supplement-2.xlsx-Supplementary_Table_5d_HIV-_Del-Unnamed_46
Caption: Kampala. Of these, 118 comprised our discovery cohort and 89 comprised our extension cohort (**Supplementary Tables 1**)

Genes (7): RFXAP TNFAIP2 GOLGA4 MIPEP MTNR1A INPP5D HSD3B2
Column: NIHMS1607577-supplement-2.xlsx-Supplementary_Table_5d_HIV-_Del-Unnamed_47
Caption: Kampala. Of these, 118 comprised our discovery cohort and 89 comprised our extension cohort (**Supplementary Tables 1**)

Genes (8): IGSF3 SNX19 XCR1 TRAF3 IRS1 NEK3 RNF6 NEK1
Column: NIHMS1607577-supplement-2.xlsx-Supplementary_Table_5d_HIV-_Del-Unnamed_48
Caption: Kampala. Of these, 118 comprised our discovery cohort and 89 comprised our extension cohort (**Supplementary Tables 1**)

Genes (7): RPL21 TSHR PABPC3 KCNA2 NPY1R KCNJ13 GPX1
Column: NIHMS1607577-supplement-2.xlsx-Supplementary_Table_5d_HIV-_Del-Unnamed_49
Caption: Kampala. Of these, 118 comprised our discovery cohort and 89 comprised our extension cohort (**Supplementary Tables 1**)

Genes (7): VRK1 KCNA3 SGCG PCDH8 NPY2R NUCLEOLIN IMPDH2
Column: NIHMS1607577-supplement-2.xlsx-Supplementary_Table_5d_HIV-_Del-Unnamed_50
Caption: Kampala. Of these, 118 comprised our discovery cohort and 89 comprised our extension cohort (**Supplementary Tables 1**)

Genes (7): SLC7A1 KCNA10 WARS1 PCDH9 NPY5R ITGA9 NDUFA10
Column: NIHMS1607577-supplement-2.xlsx-Supplementary_Table_5d_HIV-_Del-Unnamed_51
Caption: Kampala. Of these, 118 comprised our discovery cohort and 89 comprised our extension cohort (**Supplementary Tables 1**)

Genes (6): LAMB2 GATB KCNC4 UBL3 TPT1 XRCC3
Column: NIHMS1607577-supplement-2.xlsx-Supplementary_Table_5d_HIV-_Del-Unnamed_52
Caption: Kampala. Of these, 118 comprised our discovery cohort and 89 comprised our extension cohort (**Supplementary Tables 1**)

Genes (7): TRPC4 YY1 PLRG1 KCND3 RPSA POU4F1 NEU2
Column: NIHMS1607577-supplement-2.xlsx-Supplementary_Table_5d_HIV-_Del-Unnamed_53
Caption: Kampala. Of these, 118 comprised our discovery cohort and 89 comprised our extension cohort (**Supplementary Tables 1**)

Genes (7): NPPC GPR68 LTF POU4F2 RB1 TUBA3C MCL1
Column: NIHMS1607577-supplement-2.xlsx-Supplementary_Table_5d_HIV-_Del-Unnamed_54
Caption: Kampala. Of these, 118 comprised our discovery cohort and 89 comprised our extension cohort (**Supplementary Tables 1**)

Genes (7): PPID MOV10 RFC3 TCL1A ZMYM2 MAP4 PAX3
Column: NIHMS1607577-supplement-2.xlsx-Supplementary_Table_5d_HIV-_Del-Unnamed_55
Caption: Kampala. Of these, 118 comprised our discovery cohort and 89 comprised our extension cohort (**Supplementary Tables 1**)

Genes (7): MLH1 PDCD1 RFXAP ABCE1 NGF IFT88 GPR65
Column: NIHMS1607577-supplement-2.xlsx-Supplementary_Table_5d_HIV-_Del-Unnamed_56
Caption: Kampala. Of these, 118 comprised our discovery cohort and 89 comprised our extension cohort (**Supplementary Tables 1**)

Genes (6): TNFSF11 MOBP RNF6 NHLH2 RPS3A PDE6D
Column: NIHMS1607577-supplement-2.xlsx-Supplementary_Table_5d_HIV-_Del-Unnamed_57
Caption: Kampala. Of these, 118 comprised our discovery cohort and 89 comprised our extension cohort (**Supplementary Tables 1**)

Genes (7): SERPINE2 DLK1 MST1 SUCLA2 RPL21 NOTCH2 MSMO1
Column: NIHMS1607577-supplement-2.xlsx-Supplementary_Table_5d_HIV-_Del-Unnamed_58
Caption: Kampala. Of these, 118 comprised our discovery cohort and 89 comprised our extension cohort (**Supplementary Tables 1**)

Genes (5): SFRP2 MST1R NRAS PPP1R7 CCNK
Column: NIHMS1607577-supplement-2.xlsx-Supplementary_Table_5d_HIV-_Del-Unnamed_59
Caption: Kampala. Of these, 118 comprised our discovery cohort and 89 comprised our extension cohort (**Supplementary Tables 1**)

Genes (7): TSC22D1 SGCG PSMD1 MTA1 OVGP1 MYD88 TDO2
Column: NIHMS1607577-supplement-2.xlsx-Supplementary_Table_5d_HIV-_Del-Unnamed_60
Caption: Kampala. Of these, 118 comprised our discovery cohort and 89 comprised our extension cohort (**Supplementary Tables 1**)

Genes (7): MYL3 SLC7A1 PDZK1 CCNA1 RPS6KA5 PTMA TLL1
Column: NIHMS1607577-supplement-2.xlsx-Supplementary_Table_5d_HIV-_Del-Unnamed_61
Caption: Kampala. Of these, 118 comprised our discovery cohort and 89 comprised our extension cohort (**Supplementary Tables 1**)

Genes (7): PTPRN PRKAB2 TPT1 TLR2 TRIP11 NKTR MTMR6
Column: NIHMS1607577-supplement-2.xlsx-Supplementary_Table_5d_HIV-_Del-Unnamed_62
Caption: Kampala. Of these, 118 comprised our discovery cohort and 89 comprised our extension cohort (**Supplementary Tables 1**)

Genes (6): PFKFB4 TRPC4 PSMA5 BAG5 DCLK1 TLR3
Column: NIHMS1607577-supplement-2.xlsx-Supplementary_Table_5d_HIV-_Del-Unnamed_63
Caption: Kampala. Of these, 118 comprised our discovery cohort and 89 comprised our extension cohort (**Supplementary Tables 1**)

Genes (7): PTGFRN SAG TUBA3C VEGFC ZMYM5 ATP5MJ PLCD1
Column: NIHMS1607577-supplement-2.xlsx-Supplementary_Table_5d_HIV-_Del-Unnamed_64
Caption: Kampala. Of these, 118 comprised our discovery cohort and 89 comprised our extension cohort (**Supplementary Tables 1**)

Genes (7): CCL20 UCHL3 RAP1A PLXNB1 KL CDC42BPB GLRA3
Column: NIHMS1607577-supplement-2.xlsx-Supplementary_Table_5d_HIV-_Del-Unnamed_65
Caption: Kampala. Of these, 118 comprised our discovery cohort and 89 comprised our extension cohort (**Supplementary Tables 1**)

Genes (7): SLC4A3 SORT1 SMARCA5 ZMYM2 ITM2B TCL1B PRKAR2A
Column: NIHMS1607577-supplement-2.xlsx-Supplementary_Table_5d_HIV-_Del-Unnamed_66
Caption: Kampala. Of these, 118 comprised our discovery cohort and 89 comprised our extension cohort (**Supplementary Tables 1**)

Genes (5): MTRF1 SLC11A1 SORBS2 IFT88 PTH1R
Column: NIHMS1607577-supplement-2.xlsx-Supplementary_Table_5d_HIV-_Del-Unnamed_67
Caption: Kampala. Of these, 118 comprised our discovery cohort and 89 comprised our extension cohort (**Supplementary Tables 1**)

Genes (6): TECPR2 TNFSF11 SLC16A1 SAP30 SP100 UTP14C
Column: NIHMS1607577-supplement-2.xlsx-Supplementary_Table_5d_HIV-_Del-Unnamed_68
Caption: Kampala. Of these, 118 comprised our discovery cohort and 89 comprised our extension cohort (**Supplementary Tables 1**)

Genes (7): SCEL RAB5A SYCP1 GOLGA5 INPP4B SPP2 NUP58
Column: NIHMS1607577-supplement-2.xlsx-Supplementary_Table_5d_HIV-_Del-Unnamed_69
Caption: Kampala. Of these, 118 comprised our discovery cohort and 89 comprised our extension cohort (**Supplementary Tables 1**)

Genes (6): RARB SUCLA2 FBLN5 FRY TAF13 TNP1
Column: NIHMS1607577-supplement-2.xlsx-Supplementary_Table_5d_HIV-_Del-Unnamed_70
Caption: Kampala. Of these, 118 comprised our discovery cohort and 89 comprised our extension cohort (**Supplementary Tables 1**)

Genes (5): LPAR6 TBX15 LRAT TNS1 SIVA1
Column: NIHMS1607577-supplement-2.xlsx-Supplementary_Table_5d_HIV-_Del-Unnamed_71
Caption: Kampala. Of these, 118 comprised our discovery cohort and 89 comprised our extension cohort (**Supplementary Tables 1**)

Genes (7): TUBA4A RPL15 TSHB TSC22D1 HAND2 CYP46A1 SLC25A15
Column: NIHMS1607577-supplement-2.xlsx-Supplementary_Table_5d_HIV-_Del-Unnamed_72
Caption: Kampala. Of these, 118 comprised our discovery cohort and 89 comprised our extension cohort (**Supplementary Tables 1**)

Genes (7): RAPGEF2 PAPOLA SATB1 WNT2B VIL1 CCNA1 LHFPL6
Column: NIHMS1607577-supplement-2.xlsx-Supplementary_Table_5d_HIV-_Del-Unnamed_73
Caption: Kampala. Of these, 118 comprised our discovery cohort and 89 comprised our extension cohort (**Supplementary Tables 1**)

Genes (7): TRIM13 CSDE1 PTPN21 WNT6 SCN5A MFAP3L MTMR6
Column: NIHMS1607577-supplement-2.xlsx-Supplementary_Table_5d_HIV-_Del-Unnamed_74
Caption: Kampala. Of these, 118 comprised our discovery cohort and 89 comprised our extension cohort (**Supplementary Tables 1**)

Genes (7): USPL1 DCLK1 ZNF142 RCOR1 ANAPC10 H2AC18 SCN10A
Column: NIHMS1607577-supplement-2.xlsx-Supplementary_Table_5d_HIV-_Del-Unnamed_75
Caption: Kampala. Of these, 118 comprised our discovery cohort and 89 comprised our extension cohort (**Supplementary Tables 1**)

Genes (7): MRPS31 MAB21L2 SEMA3F H2AC20 SCG2 ZMYM5 PACS2
Column: NIHMS1607577-supplement-2.xlsx-Supplementary_Table_5d_HIV-_Del-Unnamed_76
Caption: Kampala. Of these, 118 comprised our discovery cohort and 89 comprised our extension cohort (**Supplementary Tables 1**)

Genes (7): H2BC21 CUL3 PPP1R13B SAP18 KL ADAM29 SLC6A6
Column: NIHMS1607577-supplement-2.xlsx-Supplementary_Table_5d_HIV-_Del-Unnamed_77
Caption: Kampala. Of these, 118 comprised our discovery cohort and 89 comprised our extension cohort (**Supplementary Tables 1**)

Genes (6): DGKD LSM6 DICER1 ITM2B H4C14 SMARCC1
Column: NIHMS1607577-supplement-2.xlsx-Supplementary_Table_5d_HIV-_Del-Unnamed_78
Caption: Kampala. Of these, 118 comprised our discovery cohort and 89 comprised our extension cohort (**Supplementary Tables 1**)

Genes (7): ANXA10 FLRT2 ANXA9 STK16 N4BP2L2 MTRF1 STAC
Column: NIHMS1607577-supplement-2.xlsx-Supplementary_Table_5d_HIV-_Del-Unnamed_79
Caption: Kampala. Of these, 118 comprised our discovery cohort and 89 comprised our extension cohort (**Supplementary Tables 1**)

Genes (7): OLFM4 TCTA PER2 UTP14C TTF2 KIF26A KLHL2
Column: NIHMS1607577-supplement-2.xlsx-Supplementary_Table_5d_HIV-_Del-Unnamed_80
Caption: Kampala. Of these, 118 comprised our discovery cohort and 89 comprised our extension cohort (**Supplementary Tables 1**)

Genes (7): LYSET SCRG1 ITGA10 NUP58 POSTN CDK5R2 CRIPTO
Column: NIHMS1607577-supplement-2.xlsx-Supplementary_Table_5d_HIV-_Del-Unnamed_81
Caption: Kampala. Of these, 118 comprised our discovery cohort and 89 comprised our extension cohort (**Supplementary Tables 1**)

Genes (6): GJB6 TBC1D4 DUX4 PEX11B CNOT9 TGM4
Column: NIHMS1607577-supplement-2.xlsx-Supplementary_Table_5d_HIV-_Del-Unnamed_82
Caption: Kampala. Of these, 118 comprised our discovery cohort and 89 comprised our extension cohort (**Supplementary Tables 1**)

Genes (6): PALLD TGFBR2 LRRFIP1 SLC16A4 HSPH1 FRY
Column: NIHMS1607577-supplement-2.xlsx-Supplementary_Table_5d_HIV-_Del-Unnamed_83
Caption: Kampala. Of these, 118 comprised our discovery cohort and 89 comprised our extension cohort (**Supplementary Tables 1**)

Genes (7): LPAR6 THRB GPR132 PRPF3 GPR55 TMEM131L WASF3
Column: NIHMS1607577-supplement-2.xlsx-Supplementary_Table_5d_HIV-_Del-Unnamed_84
Caption: Kampala. Of these, 118 comprised our discovery cohort and 89 comprised our extension cohort (**Supplementary Tables 1**)

Genes (7): CLEC3B TRIP12 SERPINA10 CD101 SLC25A15 TRIM2 SUGT1
Column: NIHMS1607577-supplement-2.xlsx-Supplementary_Table_5d_HIV-_Del-Unnamed_85
Caption: Kampala. Of these, 118 comprised our discovery cohort and 89 comprised our extension cohort (**Supplementary Tables 1**)

Genes (6): GLRX5 CNMD ECEL1 SEC22B LHFPL6 TOP2B
Column: NIHMS1607577-supplement-2.xlsx-Supplementary_Table_5d_HIV-_Del-Unnamed_86
Caption: Kampala. Of these, 118 comprised our discovery cohort and 89 comprised our extension cohort (**Supplementary Tables 1**)

Genes (7): EIF4E2 WBP4 NR2C2 TRIM13 EVL FAM149A CHD1L
Column: NIHMS1607577-supplement-2.xlsx-Supplementary_Table_5d_HIV-_Del-Unnamed_87
Caption: Kampala. Of these, 118 comprised our discovery cohort and 89 comprised our extension cohort (**Supplementary Tables 1**)

Genes (7): GSKIP UBA7 TTLL4 USPL1 FBXO8 PDE4DIP AKAP11
Column: NIHMS1607577-supplement-2.xlsx-Supplementary_Table_5d_HIV-_Del-Unnamed_88
Caption: Kampala. Of these, 118 comprised our discovery cohort and 89 comprised our extension cohort (**Supplementary Tables 1**)

Genes (6): LRIG2 UBE2E1 CINP HDAC4 EXOSC8 MRPS31
Column: NIHMS1607577-supplement-2.xlsx-Supplementary_Table_5d_HIV-_Del-Unnamed_89
Caption: Kampala. Of these, 118 comprised our discovery cohort and 89 comprised our extension cohort (**Supplementary Tables 1**)

Genes (7): FARP2 SPRY2 ASB2 ARFIP1 SETDB1 UBE2E2 FNDC3A
Column: NIHMS1607577-supplement-2.xlsx-Supplementary_Table_5d_HIV-_Del-Unnamed_90
Caption: Kampala. Of these, 118 comprised our discovery cohort and 89 comprised our extension cohort (**Supplementary Tables 1**)

Genes (7): SV2A FARSB CPSF2 PDLIM3 PDS5B SAP18 UBP1
Column: NIHMS1607577-supplement-2.xlsx-Supplementary_Table_5d_HIV-_Del-Unnamed_91
Caption: Kampala. Of these, 118 comprised our discovery cohort and 89 comprised our extension cohort (**Supplementary Tables 1**)

Genes (6): ABCB6 SPOCK3 USP4 VWA8 KCNK10 RBM8A
Column: NIHMS1607577-supplement-2.xlsx-Supplementary_Table_5d_HIV-_Del-Unnamed_92
Caption: Kampala. Of these, 118 comprised our discovery cohort and 89 comprised our extension cohort (**Supplementary Tables 1**)

Genes (7): ARPC2 N4BP2L2 TSPAN2 CDCA4 AADAT ZC3H13 UQCRC1
Column: NIHMS1607577-supplement-2.xlsx-Supplementary_Table_5d_HIV-_Del-Unnamed_93
Caption: Kampala. Of these, 118 comprised our discovery cohort and 89 comprised our extension cohort (**Supplementary Tables 1**)

Genes (7): NRDE2 VIPR1 PIBF1 SPART SF3B4 ARL4C GASK1B
Column: NIHMS1607577-supplement-2.xlsx-Supplementary_Table_5d_HIV-_Del-Unnamed_94
Caption: Kampala. Of these, 118 comprised our discovery cohort and 89 comprised our extension cohort (**Supplementary Tables 1**)

Genes (7): ASIC5 OLFM4 BCAS2 RAMP1 ATG2B WNT7A LRCH1
Column: NIHMS1607577-supplement-2.xlsx-Supplementary_Table_5d_HIV-_Del-Unnamed_95
Caption: Kampala. Of these, 118 comprised our discovery cohort and 89 comprised our extension cohort (**Supplementary Tables 1**)

Genes (7): XPC WARS2 SPEG UBR7 MTUS2 POSTN GALNT7
Column: NIHMS1607577-supplement-2.xlsx-Supplementary_Table_5d_HIV-_Del-Unnamed_96
Caption: Kampala. Of these, 118 comprised our discovery cohort and 89 comprised our extension cohort (**Supplementary Tables 1**)

Genes (6): CLDN22 NMUR1 CEPT1 ZNF35 SACS GJB6
Column: NIHMS1607577-supplement-2.xlsx-Supplementary_Table_5d_HIV-_Del-Unnamed_97
Caption: Kampala. Of these, 118 comprised our discovery cohort and 89 comprised our extension cohort (**Supplementary Tables 1**)

Genes (6): PIAS3 PPP4R3A INTS6 STK25 HSPH1 IFRD2
Column: NIHMS1607577-supplement-2.xlsx-Supplementary_Table_5d_HIV-_Del-Unnamed_98
Caption: Kampala. Of these, 118 comprised our discovery cohort and 89 comprised our extension cohort (**Supplementary Tables 1**)

Paper: PMC7498180 (part 5 of 10)
